Paper: PMC9822106 (part 16 of 178)
Source: Rummagene, which extracts columns of genes from supplementary tables. Genes are given as human symbols even where the study used another organism, and not in the table's order.

Column: pcbi.1010761.s009.xlsx-Endo_GEMs-V1645
Genes (29): TAS2R4, BLTP3B, VPS39, CLCN7, EXD3, SP4, UBR3, NOL12, APC, XYLT2, CMC1, MAGIX, TSPYL2, CNTRL, CYTH3, ZFP90, RELT, HYCC2, ISG20L2, NQO1, MTREX, TMEM164, MFAP5, SP1, SCIMP, SLC30A1, LDLRAP1, KLHL17, MMS22L

Column: pcbi.1010761.s009.xlsx-Endo_GEMs-V1646
Genes (27): ALPK1, SLC16A13, SACM1L, STRIP1, XRRA1, AMN1, HELQ, PPIP5K2, FKRP, GDF10, CHD3, FLOT2, KLK5, ASPSCR1, DDX60L, ALPL, GLCCI1, KDM7A, STAT6, TARS3, XYLT2, ARID1B, MAP2K6, DPYSL2, ACOT7, GIMAP7, SOCS2

Column: pcbi.1010761.s009.xlsx-Endo_GEMs-V1647
Genes (25): TEP1, ACADSB, TOP2B, MAP2K7, STAU2, ECD, MED15, TIA1, XAB2, POLH, L3MBTL4, GABPA, LSM14B, PLCL1, B4GALT1, MTSS1, GNA13, IFIT5, CSKMT, STARD9, ZC3H6, NRF1, APBA2, TP53INP1, VCPIP1

Column: pcbi.1010761.s009.xlsx-Endo_GEMs-V1648
Genes (28): FBLN5, ZNF684, STXBP3, AGTPBP1, DENND4C, TMEM80, ITGA9, ALG13, NBPF20, ATE1, PILRB, SLC16A13, CUX1, FBXO46, EAF1, SLC71A2, ZNF335, APOBEC3C, IL17RA, MTERF1, KCTD2, C2, PPP1R14A, ATXN7, KDM5C, SUSD6, ABCC1, MALT1

Column: pcbi.1010761.s009.xlsx-Endo_GEMs-V1649
Genes (25): FSCN1, N4BP3, TMX3, ANGPT2, SLC40A1, ZNF75D, EDRF1, SUSD1, ZC3H8, STAT5B, PITPNM2, RPTOR, DIS3L2, AP1G1, PCMTD2, PI4KA, MEOX1, ASB8, ZNF302, TYW1B, SKIC2, NOL9, ICAM1, SFR1, RHPN1

Column: pcbi.1010761.s009.xlsx-Endo_GEMs-V1650
Genes (24): SVIL, TRPS1, ULK2, HSPB8, SH3YL1, SUPT6H, NR4A2, AGL, LAYN, HIPK2, ZDHHC20, TRMO, GNB4, HLX, CNST, RABGEF1, DDX19A, TARS3, DHRS1, YBX3, ZNG1B, VPS13A, POU2AF1, SERPINA1

Column: pcbi.1010761.s009.xlsx-Endo_GEMs-V1651
Genes (27): ELK4, DHX37, PRR12, SYCE1L, UVSSA, ISG20L2, BEX4, EME2, SERINC5, MEI1, PRICKLE4, SLC35A1, PPIL2, POLD4, ZBTB14, PRMT9, TSPAN2, PDK4, RXRB, ASPHD2, CIC, KLHL6, APH1B, SIN3B, THAP7, RBM12, ATP1B3

Column: pcbi.1010761.s009.xlsx-Endo_GEMs-V1652
Genes (26): ZNF502, CENPC, ANPEP, MARF1, CCDC30, GPS2, OGT, RHOB, TAF1, CASP10, RNF170, LAPTM4A, HMGCR, FKRP, MANBA, DDHD1, CORO7, ZBED5, PLEKHF2, GLT1D1, CUL5, MAN2A2, CSTB, GSAP, ZNF684, MTMR11

Column: pcbi.1010761.s009.xlsx-Endo_GEMs-V1653
Genes (27): CRTC3, LRCOL1, TUT7, DCAF1, HEG1, PSD4, NOSTRIN, PCNA, CDK12, TIGD7, ZNF10, CCNT2, ZFC3H1, PLCB1, GOLPH3, CSTF2T, SCAMP4, SMOX, NINJ2, DENND10, OMA1, KRT5, SHTN1, CCDC30, MPPE1, HPS3, ASB8

Column: pcbi.1010761.s009.xlsx-Endo_GEMs-V1654
Genes (25): GNA13, GPD2, LRRC32, CDKN2C, POC5, NFE2L3, ARL14EP, NRDE2, PRKAB2, NGLY1, KCTD20, GASK1B, ATXN2L, H1-0, IL18R1, TMEM181, RCHY1, TCTA, SLC25A35, SNX20, PDPK1, TMUB2, PNPLA2, ZNF814, N4BP1

Column: pcbi.1010761.s009.xlsx-Endo_GEMs-V1655
Genes (28): SLC9B1, JDP2, MIB1, TBC1D25, ZNF624, ATXN1, HOMER1, LRG1, MYO5A, PAGE2, MMP17, PRKX, NPEPL1, MON1B, WRN, MMP3, MRPL53, ATXN7L2, GMEB1, UPF3B, DTX3L, IL13RA1, CLN8, HGS, ATP6V0A2, PACS1, C1orf174, ZDHHC17

Column: pcbi.1010761.s009.xlsx-Endo_GEMs-V1656
Genes (28): AXIN1, PIK3C2A, WNT5A, ZNF345, PPIP5K2, ATP11A, BCOR, TAGLN, ST3GAL1, ANKRD36B, PABPC3, COL17A1, STAG1, CLEC16A, PRIMPOL, AGO1, ATAD2, ADAMTS6, STXBP4, KAT8, MAD2L1, USP20, HEXIM1, GALNT11, SLCO4A1, ELMO1, TCF7, TNFAIP2

Column: pcbi.1010761.s009.xlsx-Endo_GEMs-V1657
Genes (22): VAMP4, CCNB1, RNF168, STAMBPL1, NMB, MAP3K14, SLC25A44, ZNF281, MRPS31, RAB3D, SCLT1, SLC25A24, GALT, HIPK1, CEBPD, VPS39, ASXL2, NOP9, CCNL2, SECISBP2L, ETV1, NFATC2

Column: pcbi.1010761.s009.xlsx-Endo_GEMs-V1658
Genes (25): PSME4, MON2, RNF6, ZNF2, TOX2, PPM1L, RIN2, PPP6R2, SHISA2, CABLES2, ZEB1, SGSM2, RNF38, SFMBT2, SLC27A2, ZXDC, PBX2, CACNA1A, ZNF277, CCN1, SEMA6A, PI4KA, TXNDC11, NPC1, HOOK3

Column: pcbi.1010761.s009.xlsx-Endo_GEMs-V1659
Genes (25): INO80D, ZNF688, RGPD5, RNF216, EGFL7, CCDC88A, RBP1, ADAT2, RBM27, NOMO1, TBC1D5, KLHL28, STXBP6, RSAD1, CHORDC1, EML4, STAG1, ACYP2, SH3BP2, ADAT1, PCLAF, DNAJC5, MAPKAPK2, JAK3, ZNF480

Column: pcbi.1010761.s009.xlsx-Endo_GEMs-V1660
Genes (26): THAP7, TMEM120B, N4BP3, SLC2A4RG, C1orf174, NFATC2IP, NAA40, CHD3, TM4SF1, TLE1, SGF29, KCNK12, TPCN2, SFXN5, NPL, UCHL1, PACS1, CDYL2, SRBD1, PABIR2, ZBED6, C2orf69, CENPT, DDX10, FGR, DISC1

Column: pcbi.1010761.s009.xlsx-Endo_GEMs-V1661
Genes (28): FHL1, ZNF780A, TRPS1, SMIM8, MAVS, PLXNB2, OSBPL10, JMY, TMEM245, CLASRP, TBCD, STRIP1, TRAPPC10, PPM1N, CPEB3, CD34, CABIN1, ARHGAP27, COL13A1, CSTB, ZNF324, KCNMB3, CDK5R1, FRAT2, RNF41, RUNDC1, NTHL1, ACKR1

Column: pcbi.1010761.s009.xlsx-Endo_GEMs-V1662
Genes (25): PHF6, KANSL2, CCL7, RFESD, TBKBP1, APOL1, MIDEAS, ATP13A3, RC3H2, RBM15, FAR1, TTC21B, FURIN, DEPP1, BOD1L1, MAU2, HEATR3, GADD45B, RAF1, NCOA6, SLC30A1, SDC2, MAVS, CLU, BTAF1

Column: pcbi.1010761.s009.xlsx-Endo_GEMs-V1663
Genes (24): OAS3, ARHGAP1, SECISBP2L, RPTOR, ARHGEF3, KIAA0825, FAM184B, RFXAP, RALGPS2, SH3TC1, PDZD8, SLC9A9, CDK5R1, PRR5L, STARD9, GLT1D1, TFRC, ZNF568, SORT1, USP9X, TMEM87B, ATP6V0A1, GAB3, AKT2

Column: pcbi.1010761.s009.xlsx-Endo_GEMs-V1664
Genes (27): CREB3L2, KAT6A, CREBZF, ZNF184, SRCAP, CLEC2D, SETD2, CD69, GUCY1A1, ADAM17, RECQL, RARA, DLL4, AGO3, RAPGEF1, NR2C1, VAMP4, POU2F2, SGSM1, APBB1, LENG8, EIF5A2, FOXO3, VPS52, PLXDC1, TIMP2, TMEM168

Column: pcbi.1010761.s009.xlsx-Endo_GEMs-V1665
Genes (25): ATP11B, SERF1A, MADD, ACE, ZNF318, SGF29, POMC, ZBTB7B, RNASE1, CCDC32, PDE7B, ZNF44, PHKA2, PLPP5, CNOT6, ATP7A, NRDE2, HSPB8, H2BC5, SLC10A7, EXOSC6, PAXIP1, DOT1L, RPTOR, SFRP4

Column: pcbi.1010761.s009.xlsx-Endo_GEMs-V1666
Genes (28): SPATA33, ARHGAP25, RBM45, VCPKMT, COX18, OCLN, USP20, KDM2A, TMCC1, MED13, THRA, CREBBP, PIP4P2, GALC, MYSM1, DOCK9, FEM1A, MUC1, DENND4A, DXO, MYD88, NFATC1, HIP1R, TUBGCP2, PCOLCE, SIPA1L1, CTSV, BCL2A1

Column: pcbi.1010761.s009.xlsx-Endo_GEMs-V1667
Genes (28): RAB29, ARRDC3, RAB39B, SLCO3A1, AKAP10, SWSAP1, PHF6, HERC2, GRAMD4, POC1B, LTA4H, SYP, TTF1, MMS22L, PDPK1, SLC15A4, CPSF2, FAM184B, SEMA6B, RAPGEF1, NSF, AKAP8L, USP4, ACP5, ADGRL2, GLMN, SLC35A3, ZBTB24

Column: pcbi.1010761.s009.xlsx-Endo_GEMs-V1668
Genes (26): LYPD3, SFR1, ZNF362, NBPF15, ABCD4, DRAM1, HELZ, GPX3, DHX8, S1PR2, ZBTB25, XRN1, ZNF518A, LTO1, CTSB, MEI1, TFRC, SERPINB3, CEP170, CCNT1, SRRT, SUSD1, SP1, GATA2, BEX2, LFNG

Column: pcbi.1010761.s009.xlsx-Endo_GEMs-V1669
Genes (24): BLOC1S3, DENND4A, YJEFN3, MNMIP1, ZNF451, RTN1, AMFR, NOMO3, CRADD, NUP153, RAF1, ARHGAP35, HECTD4, CIC, CD14, NNT, DYNC2I1, SLC25A44, ICA1, PM20D2, SHROOM4, TRIM8, SLC25A24, ZNF559

Column: pcbi.1010761.s009.xlsx-Endo_GEMs-V1670
Genes (28): HHEX, ZNG1E, FBXO46, BLVRB, H2AX, COQ10A, CHORDC1, SIMC1, TK2, RUNDC1, VPS9D1, ZNF236, SERINC2, INTS3, AGFG1, SNX22, CEMIP2, U2AF1, NT5C2, P4HA1, PRCP, CNOT4, ANKRD36C, MTHFR, CIITA, PGF, FAM117A, CCDC191

Column: pcbi.1010761.s009.xlsx-Endo_GEMs-V1671
Genes (25): DUSP4, SLC27A2, APOOL, ZNF583, HTT, CARF, TLE4, FILIP1L, SUGP2, RERE, POU5F2, CUL5, DTX3, COX7A1, ATP11A, YTHDF1, CUL2, TBX1, CYB5D2, TRIM73, NFAT5, SETD4, FCHO1, LYPD2, MAP3K1

Column: pcbi.1010761.s009.xlsx-Endo_GEMs-V1672
Genes (24): GSPT2, CD34, TMEM116, CLMB, SPEF2, KIF22, RNF220, ATF5, TIPE1, AKAP17A, IGF2, GDPD1, PACS1, UNC13D, ZNHIT6, CSNK1G3, MAU2, ZNF28, ELMOD3, STC1, PAQR3, THAP1, MICB, PPP1R12B

Column: pcbi.1010761.s009.xlsx-Endo_GEMs-V1673
Genes (26): CHST2, MTHFSD, PPP6R1, SLFN11, EPC2, MCRIP2, ZNF790, KIF1B, SMKR1, SUPT20H, HYCC2, TBXAS1, ZNF318, ARHGAP18, PIDD1, ADM, CLEC16A, SOX18, TLR4, HTRA3, GTPBP1, MON2, CUL2, ARIH2, SLC6A16, RAI14

Column: pcbi.1010761.s009.xlsx-Endo_GEMs-V1674
Genes (25): PAGE2, MKNK1, DAGLB, CD83, F3, USP9Y, PLEKHH2, ZNF148, CPM, PDE7A, FASTKD5, SCAF8, ZBTB20, PMCH, RBM33, CBLB, USE1, GPR137B, RPS3A, MAP2K7, TRAFD1, RHBDF2, MTMR4, TNRC18, CLCN5

Column: pcbi.1010761.s009.xlsx-Endo_GEMs-V1675
Genes (26): WDR26, CCDC186, POGLUT1, RHBDF2, F8A1, ID1, RAP1GAP2, COL15A1, MPZ, SLCO2B1, SLC25A38, VIRMA, SNAI1, MICAL1, TSC1, XIAP, TAF3, TFE3, ZNF487, DIS3L2, RRM2B, GABPA, PRPF39, PUM2, ACCS, DOCK2

Column: pcbi.1010761.s009.xlsx-Endo_GEMs-V1676
Genes (29): GATA3, ZFAT, FBXW7, MEX3C, GABARAP, SMNDC1, MCAM, ANKRD49, CTBS, TENT4B, ATP6V0A2, ZRSR2, STAG3, RNF138, NUP160, DRC8, RHOBTB3, GCC1, CPSF2, RARRES2, MEST, CXCL17, RGS14, COG2, SFXN5, PPP1R3E, NUMA1, VPS8, KANSL1L

Column: pcbi.1010761.s009.xlsx-Endo_GEMs-V1677
Genes (26): CNOT4, ITCH, LOXL1, ALS2, SLC39A9, MBOAT1, TGFBR3, MICAL3, LBH, LSM14B, WDR26, CCDC144A, EXD3, TAF13, SLC2A6, C3, NAA16, CSNK2A2, SRGN, SC5D, PARP10, HACE1, ZNF25, ADAMTS4, U2AF1L4, DBT

Column: pcbi.1010761.s009.xlsx-Endo_GEMs-V1678
Genes (27): FASTKD5, SLAIN1, GCLC, ST6GALNAC6, MBTPS1, CLASRP, ZNF84, R3HCC1L, MAN2C1, DDX60, WDR76, RPA1, TRPM7, CENPL, FOXO4, KCTD2, SRGAP2, MROH1, PRH1, LYL1, ZNF573, GSAP, WDR11, FLCN, ACAA2, INTS1, FBXL3

Column: pcbi.1010761.s009.xlsx-Endo_GEMs-V1679
Genes (25): MCRIP2, TIMP2, ZNF644, POGK, SLC26A2, PLEKHM1, SOD2, MYL9, LFNG, CPPED1, RBM10, RANBP6, SLC18B1, NAB1, ABL2, TUG1, KCTD12, YPEL4, SOS1, GGA3, NHSL2, ERAP1, RBP1, TMEM181, AHI1

Column: pcbi.1010761.s009.xlsx-Endo_GEMs-V1680
Genes (27): GAPDH, RFTN1, KLHDC1, BLTP3B, PTPRS, CD40LG, TNFSF10, GBA2, KIF1B, DENND3, D2HGDH, CABIN1, FBXO38, ADARB1, PATJ, RBM14, SNAPC4, FAXDC2, ING5, STXBP2, MAN2B1, SLC4A7, PARP4, SLC36A4, ATG16L2, KPNA5, DHX30

Column: pcbi.1010761.s009.xlsx-Endo_GEMs-V1681
Genes (25): MXRA5, RASSF4, RABEP2, ZFYVE26, CASP10, MAFF, CUL4B, TAL1, CEP290, SMAD5, KIAA0513, VCPKMT, ATG13, SLFN13, SAXO6, TBCCD1, SMAD4, NBR1, RNF44, CCDC28A, BRF1, CBL, IRAK4, DGLUCY, HEATR3

Column: pcbi.1010761.s009.xlsx-Endo_GEMs-V1682
Genes (28): POMT1, ARSG, GALNT6, NUP98, HYCC2, DCUN1D1, TRAF3, FGD4, H2BC21, RELT, RBM41, ATF7IP2, TRAPPC2, MBOAT7, NSG1, TYW1B, UBR5, MBD6, SEPSECS, MTMR9, HILPDA, IFI44, STAG1, MRE11, CCP110, PANK3, PPP6R3, KCTD18

Column: pcbi.1010761.s009.xlsx-Endo_GEMs-V1683
Genes (28): DIS3L2, MCTP2, ARL4C, CSF2RB, LMOD3, PPIC, SLC7A11, EXOC1, RBM15, ZNF787, NPC1, CALHM6, DGLUCY, TET3, CH25H, NPRL3, ARMC5, TNFAIP6, TANGO6, SBNO1, CNOT11, UGGT1, CCDC91, GNPAT, AKAP17A, SENP5, TBC1D9, BCOR

Column: pcbi.1010761.s009.xlsx-Endo_GEMs-V1684
Genes (25): VPS13D, KANSL2, PLEKHA1, SSBP3, PREX1, GXYLT1, ZNF467, TIA1, TOR1AIP1, ST3GAL6, SIN3A, TRMT10C, BATF3, EPS15L1, XPA, KLHL9, CHST15, PAXBP1, ZC3H18, EXOC6, ZNF180, EP400, TNS2, ATP7A, AP3M1

Column: pcbi.1010761.s009.xlsx-Endo_GEMs-V1685
Genes (28): ZNF407, NUAK2, MARF1, CAPRIN2, RNFT1, CLK4, GALK2, EAF1, WDFY2, ADAT1, CD1D, LRRC14, RBM14, CPNE8, SERPINH1, ADAMTS5, PCYT2, CDKN1A, LYPD3, L3MBTL4, ZCCHC3, METRNL, YPEL2, TRIM73, ZNF284, SLF2, CRTC3, CCNT2

Column: pcbi.1010761.s009.xlsx-Endo_GEMs-V1686
Genes (27): TPP2, ATP9B, RASGRP1, GRAP, ZNF134, CHMP6, TMEM267, ATP11B, SLN, PHACTR4, TRPV2, AMN1, TUBB6, ADNP2, SULT1B1, PEX26, HSPA1B, ARSA, SHPRH, MAN2B1, ISG20L2, H4C5, KIN, GNG7, CXCL10, PIGM, CASP2

Column: pcbi.1010761.s009.xlsx-Endo_GEMs-V1687
Genes (29): ITPR1, PFN2, PPP6R3, REV3L, HINFP, RPRD1B, COL1A2, NNT, H4C16, STX17, CEP128, ZNF280D, AGR2, GRAP2, ENGASE, MSRB1, KDM3B, DDX3Y, COXFA4L2, DGCR6, NOP9, AREL1, MEF2A, HEXD, OBI1, IFFO1, EGR2, C1orf56, MTERF2

Column: pcbi.1010761.s009.xlsx-Endo_GEMs-V1688
Genes (26): CHMP7, PDE6G, ORMDL3, XPO6, KCNK12, EPS8L1, CCDC14, PPP6R1, ARL8A, SNED1, CEMIP, CLN3, OBI1, NISCH, PFN2, MED1, KLHL2, UBA1, RND3, TRAPPC10, CXCL8, USP24, ARHGAP12, CCNB1, TMEM40, CNOT11

Column: pcbi.1010761.s009.xlsx-Endo_GEMs-V1689
Genes (29): FABP5, RND3, FMR1, KRIT1, TENT5C, TPPP3, CENPF, ARMC8, ZC3H12A, ZNF764, MMP1, TBKBP1, TTC39B, PIK3R3, FAM169A, EPS8L1, ZNF331, CENPV, AMMECR1, NADSYN1, PGAP3, RGS14, UBR4, CDKN2D, CLEC14A, CNOT11, HEG1, R3HDM2, XRRA1

Column: pcbi.1010761.s009.xlsx-Endo_GEMs-V1690
Genes (26): CUL4B, PHF7, SH3YL1, SIN3A, RAB1B, FBXO46, RPRD1A, CRIP2, GPATCH1, ERCC6, IL13RA2, PDP1, TMEM168, STXBP4, VAMP1, JADE1, NRL, FBXO34, FEM1B, FKBP11, CRTC2, SPTY2D1, HAVCR2, SAT1, ZGLP1, CALHM6

Column: pcbi.1010761.s009.xlsx-Endo_GEMs-V1691
Genes (26): ZNF783, TUBB2A, AGA, CXCL2, ALDH3B1, LDLR, LRRC8B, KRT6A, TXNDC11, PCED1A, PGGHG, ETV3, USP12, GEMIN7, BRICD5, MCOLN1, DNAJC16, TSC1, ZNF589, CYB5D2, S100A14, F2RL3, ARNT, POLR2M, SLC43A1, ZNF394

Column: pcbi.1010761.s009.xlsx-Endo_GEMs-V1692
Genes (27): UBOX5, C1orf56, ST6GALNAC6, ACSF3, VPS39, C2orf69, GTF3C1, CENPB, TRIOBP, ZNF688, CLDND2, ZNF407, SLC45A3, SPSB2, ATXN2L, COL8A1, COL12A1, SOBP, ZNF587, MAP1A, SCAF4, PIEZO2, TTYH3, H1-0, RAD9A, CWF19L2, ZNF37A

Column: pcbi.1010761.s009.xlsx-Endo_GEMs-V1693
Genes (23): METTL4, SLC43A1, DYSF, LPCAT1, KANSL2, FAM228B, CCL13, ZYG11B, HOOK3, ANO6, RPAP2, CDKN2A, R3HCC1L, LST1, WDR83, PRR5, SH3BP2, SFXN3, SNX9, ZNF549, CENPM, ISG20, SERPINB9

Column: pcbi.1010761.s009.xlsx-Endo_GEMs-V1694
Genes (25): ZNF302, ZNF169, DNAJC5, PPWD1, RELT, RSAD2, CDAN1, RPL23A, ADA, ZNF124, FAM91A1, PRXL2A, ZFYVE27, ZYG11B, PGGT1B, RNF38, XPO7, RAPGEF2, MRPL10, SNX9, NR2C2, DIP2B, FBXO11, S100P, ATP13A3

Column: pcbi.1010761.s009.xlsx-Endo_GEMs-V1695
Genes (28): INPP5A, TSC1, TSLIG3C, IL33R, BLOC1S3, ACSL6, ZNF467, PAN3, SH3TC1, JMY, KAT8, PLAG1, MON1B, SLC18B1, SWSAP1, KRT13, PATJ, ZNF394, KLHDC4, APOLD1, F8A1, ZNF675, KBTBD3, SLC25A24, CMIP, POLG, TCF7, ACLY

Column: pcbi.1010761.s009.xlsx-Endo_GEMs-V1696
Genes (24): AGFG2, TTC21B, FXYD3, POC1B, ENTPD4, ARHGAP17, POGK, LPCAT1, PHKB, SLC25A20, KIF3A, C11orf71, SKI, RPS6KA4, KLF7, CPSF7, ARNT, MNT, APH1B, RBM34, IRAG2, BKGD, ZFP91, SIPA1L1

Column: pcbi.1010761.s009.xlsx-Endo_GEMs-V1697
Genes (26): SDE2, MGST2, TBC1D2B, ECD, TMTC2, SCGB3A1, RIPOR2, SWSAP1, GTPBP1, PABIR2, COQ7, PGM2L1, IGFLR1, BRD10, RPRD1B, ANKRD36, ARL8B, KCTD2, EBF1, SLCO3A1, KIAA0513, MTMR12, FAM219B, C6orf136, SIRPA, AP5B1

Column: pcbi.1010761.s009.xlsx-Endo_GEMs-V1698
Genes (28): ZCCHC8, CLEC4A, ABHD18, ZBED5, PPP3CB, SYNM, CCL5, FOS, SLC9A6, CBFA2T2, ZFP91, YBEY, RORA, CCNYL1, TP53INP1, DGKE, FILIP1, OTULINL, ADAMTS4, KCTD21, CHFR, ZNF611, SETX, SLC26A2, DOCK9, SRCAP, YPEL1, ARID2

Column: pcbi.1010761.s009.xlsx-Endo_GEMs-V1699
Genes (22): CAVIN2, CFAP410, RDH10, RELN, RAD54L2, TSC2, LMNB1, MT1H, LIX1L, AKAP8, PRMT9, MYBL1, ARAP3, SH2D3C, CTBS, CA11, TMEM91, IQCB1, ENG, SLC16A7, MIGA2, PIK3C3

Column: pcbi.1010761.s009.xlsx-Endo_GEMs-V1700
Genes (27): RAB24, CXCL11, DLL4, TNXB, DNAJC5, RAP1GDS1, ARAP3, FMNL3, ZNF844, ID2, OSTM1, NKRF, JAM2, SLC12A6, WNT5A, CDKN1A, NAALADL1, KMT5C, KRT18, STAG3, SETD7, GPALPP1, NPC2, GM2A, BBIP1, ZCCHC7, STRN4

Column: pcbi.1010761.s009.xlsx-Endo_GEMs-V1701
Genes (26): TFEB, LDB2, ANKDD1A, CFB, DSG3, MTERF2, PPOX, DAAM1, CNOT8, UBR3, SRGAP2, HEXIM1, ASF1A, KCTD18, GALK2, MACIR, HOXB4, SUZ12, RAB33B, TNFRSF17, AQR, CYB5D2, ANGPTL4, ATF3, AGO3, RRAGB

Column: pcbi.1010761.s009.xlsx-Endo_GEMs-V1702
Genes (28): RNF214, GMCL1, ECM1, HENMT1, DUSP1, CSRP2, TXNDC11, STX3, MICA, ZNF37A, PYROXD1, GPALPP1, CYBRD1, C6orf47, SCN1B, RBL1, TNRC6C, COL9A3, ISG15, NKD2, SKI, NOL4L, CDK10, RAB3GAP2, DNAAF2, ZNF141, ELL2, FGF7

Column: pcbi.1010761.s009.xlsx-Endo_GEMs-V1703
Genes (28): TTL, SEC24B, MAP3K7, PRSS27, ANKRD44, FBXO42, MARF1, EXOSC6, TLK1, LY6K, HRH2, STAU2, MAP3K12, MAPK14, TUG1, DDX10, MDK, ZBTB38, PRKD3, CENATAC, CLK4, ARK2N, PLEKHN1, HMBOX1, HPS3, MTHFSD, TMCC1, ARHGEF37

Column: pcbi.1010761.s009.xlsx-Endo_GEMs-V1704
Genes (25): CDYL2, VIRMA, KDM5C, PRRC2A, ZNF148, MRI1, PDE4DIP, VPS52, CCDC18, NFATC2IP, PIAS3, PDE6B, DNAAF9, ACAA2, IL1R1, RGS1, AGO1, TOPORS, TK1, CHD8, ZBTB20, SERINC5, FBXL3, RHOB, CSF1

Column: pcbi.1010761.s009.xlsx-Endo_GEMs-V1705
Genes (25): SLC25A38, GAPDH, SLC2A3, LDLRAD4, TOP3B, CCDC186, CRACR2A, ISG20L2, DTNBP1, GPALPP1, TRIM41, AMPD2, SS18L1, TMTC2, CREB5, VCL, TTBK2, SGF29, SYMPK, KIAA0513, TMEM106B, FKBP15, GXYLT1, TMEM267, POLG2

Column: pcbi.1010761.s009.xlsx-Endo_GEMs-V1706
Genes (27): TMEM41B, AKAP8, NADK, CSF2, POLR2M, BORCS6, RAPGEF2, TUBGCP6, HSD17B7, AK9, HOXB4, LINS1, UQCC5, INPP5B, MAP3K7, NAA16, KLHL20, ZNF280C, TTYH3, BAZ2B, RBSN, SWT1, UBASH3B, STAT2, MDFIC, NKRF, GAB1

Column: pcbi.1010761.s009.xlsx-Endo_GEMs-V1707
Genes (24): LAMA3, METTL18, SMARCC2, TMEM60, WDR54, MTMR3, PDE7B, WBP1, UIMC1, TCFL5, RAD1, RFX2, APOBEC3F, TAPT1, CEP57, ARHGAP17, RPA4, ADAT1, GAB1, SLC5A3, EZH1, THAP12, ARIH2, RRM2

Column: pcbi.1010761.s009.xlsx-Endo_GEMs-V1708
Genes (26): CERT1, CHKB, BRPF3, NBPF3, ATG2A, FGF4, GTF2H2, CARS2, PDE12, LST1, COG1, GRB10, BRD9, USP9X, RFX2, USP33, TUBB, SEL1L3, NABP1, CAAP1, ENO2, PRPS1, KMT5B, ZNF628, ZNF92, STK38L

Column: pcbi.1010761.s009.xlsx-Endo_GEMs-V1709
Genes (28): SH2B3, XAB2, CEBPB, ST3GAL6, ATG9A, AMDHD2, ZNF160, NUP58, TMEM107, NIBAN1, ZNF638, PLXNB2, WDR48, NPDC1, ZSWIM4, LMTK2, VPS45, RIC1, BCL2L1, PHF12, L3MBTL3, RAPGEF2, PRPF3, TNFAIP3, PROSER1, H6PD, CIITA, BMF

Column: pcbi.1010761.s009.xlsx-Endo_GEMs-V1710
Genes (24): SCRN2, ARIH1, SLC39A8, KIF13A, DUSP5, HSDL1, EDRF1, ATXN1, ZNF570, FAM110A, YJEFN3, ZNF281, PRKD3, FBF1, DUSP10, NT5C2, STX17, STX16, TSPYL4, MINDY1, C2orf42, LPIN2, PPP4R3B, SF3A1

Column: pcbi.1010761.s009.xlsx-Endo_GEMs-V1711
Genes (28): PRKX, TBC1D31, RPP21, CLASP2, ZNF736, MICAL1, CRTC1, CLASRP, CEP57, ZBTB22, ZNF703, ARMCX5, PCMTD2, PPP1R12C, SLC16A4, OXR1, HILPDA, MFSD8, C2CD3, ZNF611, CSF2RB, SBNO2, CDK10, SLC38A7, TPM2, RERE, CCDC50, CAPN10

Column: pcbi.1010761.s009.xlsx-Endo_GEMs-V1712
Genes (26): DCAF16, FBXL17, CDKN1A, TLK1, ZNF544, ARHGAP29, KLF16, PLCG2, TINAGL1, ZNFX1, ZNF770, IRF7, SRCAP, RIF1, TTC21B, ACKR1, BTN3A3, ZBTB25, H1-3, TBC1D14, RAB12, NPEPL1, NOTCH1, ZDHHC7, DYRK1B, TRIM33

Column: pcbi.1010761.s009.xlsx-Endo_GEMs-V1713
Genes (27): DGKH, TRIM41, RNF220, ARMCX5, TASOR2, ZMIZ1, NCF2, NNT, PRKD3, RIC1, CA11, RND1, CMTR1, EXTL3, ZNF324, MPZL3, ZNF738, HAGHL, SUCO, GTPBP2, BIRC5, ASB8, EED, DMKN, P2RY11, SAMD9, MYSM1

Column: pcbi.1010761.s009.xlsx-Endo_GEMs-V1714
Genes (27): SNX13, PTAR1, PRKAB2, TSHZ2, ABHD5, SULT1A1, ZNF761, PBX3, TAF3, KANSL2, NABP1, TASOR2, PDZD4, RBM14, APOBEC3C, EXOC4, MIGA1, ZXDC, CPEB2, ATG2B, THAP5, ASAP1, LAIR1, AMDHD2, OXR1, GAS1, CFAP20

Column: pcbi.1010761.s009.xlsx-Endo_GEMs-V1715
Genes (27): ZNF689, INPP5A, MAN1C1, ERO1A, PODXL, GPALPP1, LPGAT1, OSGEPL1, EPCAM, FLCN, TPM2, ERN1, MYSM1, HIF1AN, SLC71A2, NPC1, SFRP4, PIGN, HAS2, CD81, PHKG1, TSC1, MIIP, ESAM, GIMAP8, NR2F1, HIP1R

Column: pcbi.1010761.s009.xlsx-Endo_GEMs-V1716
Genes (28): TUBGCP2, SZT2, RANBP6, SP1, SLC9A6, MYSM1, NUP214, APOL2, DENND4B, RNF122, EAF1, RARA, TMEM87B, ZNF224, SLC25A53, ARSA, KRIT1, CLDN5, SLC9A9, VNN1, PHC3, FBXO3, HMG20A, GSE1, ARHGEF9, CLASP1, DCP1A, NUP160

Column: pcbi.1010761.s009.xlsx-Endo_GEMs-V1717
Genes (27): FKBP4, TK1, TDRD3, IQCB1, ADAT2, EXTL3, SLC36A4, C1orf21, GBP3, KDM3A, RABL2B, TUBB2A, OTUD3, GRIPAP1, ZNF778, NUDCD3, SPATA33, CDH13, GLE1, SDCBP2, ARMC8, AGAP9, DLL4, COG2, ITGA5, S100A11, C1orf56

Column: pcbi.1010761.s009.xlsx-Endo_GEMs-V1718
Genes (24): FCHSD1, GTPBP1, GTF3C1, PDE4D, FAM193A, CHERP, SBF2, NNT, ETNK1, TRMT1, FBXO21, LACTB, SP140L, ZNF582, ASF1A, ATF5, MILR1, UBR1, ITIH5, NPTN, DIABLO, KLHL24, WBP1, MCF2L2

Column: pcbi.1010761.s009.xlsx-Endo_GEMs-V1719
Genes (27): NNMT, IFI44L, MRPL10, ITGA2, ATXN1L, H1-0, YLPM1, SRD5A3, ATXN7, STAT5B, SMIM5, FOXP4, SYTL2, MKNK2, P2RX7, DIPK2A, TMEM120A, KRIT1, TIPARP, USP51, ZFX, IFITM1, STRADB, PRKAR2B, ZNF333, CNOT10, C17orf67

Column: pcbi.1010761.s009.xlsx-Endo_GEMs-V1720
Genes (23): ZNF548, RBM33, KLRC2, STYX, KLHL26, C11orf71, GAPVD1, SRF, LYRM1, XBP1, XKR8, IL4R, DENND4B, CENPC, ORAI2, PRDX1, PLPP3, CNPPD1, RUNDC1, PILRB, TMEM107, ATMIN, TTBK2

Column: pcbi.1010761.s009.xlsx-Endo_GEMs-V1721
Genes (27): LEMD3, SAXO6, CCNT2, CEP85L, MOAP1, RBM26, KRT6B, ZNF407, C6orf136, IFIT5, CHKB, NUP98, ABAT, SETD7, PI4KA, H1-4, SMG7, PABIR2, MSL2, MICAL3, ASB8, CASC3, TET3, ZNF677, SRBD1, ARHGEF37, ERMP1

Column: pcbi.1010761.s009.xlsx-Endo_GEMs-V1722
Genes (23): TRAF6, CARF, ARID1B, FOXO4, KLF12, FRY, TRMT2B, CMTR2, GBP3, GEMIN7, ARL17A, ANO6, CLCN7, RCSD1, PBX2, H2AC6, MED17, BROX, RUNX1T1, SECISBP2L, SHPRH, PPP1R12B, PBRM1

Column: pcbi.1010761.s009.xlsx-Endo_GEMs-V1723
Genes (26): SENP1, CDKN2AIP, HGSNAT, DNHD1, SLPI, ZNF316, TRABD2A, FHIP1B, FBXL3, KIAA0930, FABP5, XRN1, SMIM14, CERK, KCTD12, CALHM2, CEP295, INSIG1, ANKRD36, MCAM, ARHGEF15, TAMALIN, AMMECR1, VPS36, ATXN3, ZNF84

Column: pcbi.1010761.s009.xlsx-Endo_GEMs-V1724
Genes (28): ZBTB25, PRMT7, CAVIN1, CAPN15, ZBTB34, ATG16L1, DLC1, SPOCK2, GALNT6, ABHD17A, RFX3, AP1S2, GFOD1, DLG4, AGFG2, SST, TGFBR1, ARRDC3, ZNF224, MTO1, PUM2, CDC42EP3, PDZD8, ZCCHC8, SLC40A1, H6PD, CCPG1, ATOSB

Column: pcbi.1010761.s009.xlsx-Endo_GEMs-V1725
Genes (27): TMEM156, TRIM33, C5orf63, TNKS, SUPT6H, NBPF19, FAM13B, NOCT, ZNF101, APPL1, DHRS3, MEF2C, MGA, ZNF143, CTBP1, RRP12, APBB3, MIGA2, RLF, TTC32, TFCP2, DDHD2, NAB1, C5orf22, ATP13A3, TOX2, DENND6B

Column: pcbi.1010761.s009.xlsx-Endo_GEMs-V1726
Genes (27): PDE6B, ZNF429, PPP2R5A, SENP6, GPAT4, F8A1, PPP1R10, RRN3, RHOT1, PPP6R2, PPOX, SERP2, POLR2J2, GRAMD4, CDH13, LRRC14, IP6K1, SLC36A4, BRPF3, SWSAP1, PIK3C2A, LIG4, LYL1, CAPG, ORAI2, IL17RA, PASK

Column: pcbi.1010761.s009.xlsx-Endo_GEMs-V1727
Genes (25): RFX5, XPO4, SOX4, CAV2, SETD5, EXD3, ABHD17A, RNF220, C1orf21, ANKDD1A, ATP13A3, HBA2, C5AR2, HOMER1, HUS1B, INTS3, EPS15L1, TNXB, ZMYM6, BFSP2, PPP2R5E, CSRP2, GALNT2, FRY, ANKRD37

Column: pcbi.1010761.s009.xlsx-Endo_GEMs-V1728
Genes (25): RAB33B, OTUD7B, KDR, TANGO6, CCL20, TOGARAM1, HACD1, ABCA5, ZNF514, TRPV2, IFIT3, PEX1, BAG3, DHX40, RRAS2, ORC2, ST3GAL2, GPR146, NRP2, TCP11L2, RRM2B, TMEM87B, NEIL2, EID2B, SUMO4

Column: pcbi.1010761.s009.xlsx-Endo_GEMs-V1729
Genes (26): SFI1, DXO, NUP98, TARS3, MX2, SRRT, TASOR, RAB3GAP1, TFE3, ETNK1, TUT7, DENND2D, ZMYM5, NUMA1, FRYL, IFIT5, ETS2, SECISBP2L, RPS6KB1, IL24, IDO1, CXCL16, FAM91A1, NPW, ZMYND8, TSC22D2

Column: pcbi.1010761.s009.xlsx-Endo_GEMs-V1730
Genes (26): TOGARAM1, BRF1, TVP23C, ACVRL1, SLC30A4, PPIP5K2, COL12A1, EFR3A, PPP1R12B, NLK, CLEC10A, KRIT1, HPS1, SGTB, STIM2, STARD4, MEF2D, PXK, MMP3, WDFY2, INPP5F, MAN2A1, HEY1, SEC24D, MANBA, C1orf174

Column: pcbi.1010761.s009.xlsx-Endo_GEMs-V1731
Genes (26): MIDN, AASDH, ZNF182, NEDD1, EHBP1L1, FOXJ3, NEIL1, CCDC184, PCYT2, SAMD9L, JARID2, LEPR, CPD, INPP5K, CERT1, CNEP1R1, FMNL3, GAS6, HNRNPUL2, BRWD3, SKIC2, CLASP2, RUFY1, PTPN12, DMGDH, ANGPTL2

Column: pcbi.1010761.s009.xlsx-Endo_GEMs-V1732
Genes (26): MCM3AP, ADAMTS6, NHSL2, ELF4, SLC35A3, ZNF527, LAMA4, ZNF586, SYK, C2CD4B, PRSS23, STAG3, TCF7L2, OSBPL5, GABPB2, ZFC3H1, ZNF37A, STX1A, KIFC2, TMEM143, NEIL1, RTP4, CPNE8, FMR1, CNPPD1, SCGB3A1

Column: pcbi.1010761.s009.xlsx-Endo_GEMs-V1733
Genes (27): ACADSB, STAT5B, FAM110A, SBNO1, KRABD2, CYP27A1, ANGEL2, MPRIP, CD69, ZNF76, SPNS2, TOP3B, HEMK1, CABIN1, SYNGAP1, NRIP1, ACSS1, MLXIP, PSPC1, ELK4, DUSP18, RAB11FIP1, SCRN2, EIF4E3, RNF43, PMS1, EPHA2

Column: pcbi.1010761.s009.xlsx-Endo_GEMs-V1734
Genes (29): RPAP1, EIF5AL1, ZXDC, MBTPS1, TAF3, R3HDM1, DNAJB4, FAM167B, GZMM, MAML2, UNK, PTCH1, CD300E, C11orf96, GRB10, AGAP6, LINS1, ZNF256, CEP78, MMP2, CACUL1, CORO1C, FBXO9, COCH, POM121C, VPS13A, ZHX3, SIN3B, AMN1

Column: pcbi.1010761.s009.xlsx-Endo_GEMs-V1735
Genes (27): SMCHD1, ZNF275, C16orf54, FCHSD2, R3HDM1, BACE2, SNAI2, ANKH, WDR83, CDKN2D, SUZ12, ABCC1, VPS13B, RDH13, MID1IP1, OGFRL1, PACS1, AP3S2, CAMKK2, PNP, PRKCE, SP1, PITPNM1, LYRM7, PIK3C2A, MTMR4, FANK1

Column: pcbi.1010761.s009.xlsx-Endo_GEMs-V1736
Genes (27): UXS1, CALCRL, DDX10, ZNF865, MID1IP1, CIART, UPF3B, HUS1, CGAS, ZNF302, SWT1, PIEZO2, ITGA10, DNAJC13, ARPIN, SLCO2A1, PIP4P2, DHX57, PLXNC1, NAB1, STAM, AOPEP, ACAD8, H2AC20, ZNF275, ASB7, SP140L

Column: pcbi.1010761.s009.xlsx-Endo_GEMs-V1737
Genes (27): CHD1L, SRGN, ZNF276, TCN2, KDM3B, SLC36A4, SLF2, ASB7, CTTN, EPB41, SFT2D2, OTULIN, SFXN5, CNEP1R1, NAP1L2, PLEKHG2, WASHC1, PRKAR2A, SH2B3, CD59, PAN3, ZNF217, RBBP5, SAMD10, FADS3, SELENON, RNF43

Column: pcbi.1010761.s009.xlsx-Endo_GEMs-V1738
Genes (28): KRT6B, IPCEF1, ULK1, TOB2, NOP9, H1-2, IER5, RBM34, NOTCH4, FBXW7, PRDM8, SKI, MMP14, KDM6A, GABPA, PTP4A3, UBE4A, CCR10, AOPEP, MKNK1, SGF29, STRN, ZBTB11, DDX3Y, ADH7, CCNL2, GATAD2B, SLC39A10

Column: pcbi.1010761.s009.xlsx-Endo_GEMs-V1739
Genes (28): UBR2, METTL3, P4HA1, HK3, TENT4B, RNF135, ING1, EXOC1, MTF1, ZFAND2A, ARL4C, CCDC146, SLCO3A1, RAB3GAP2, PGBD4, ARMCX5, GXYLT1, TIGD7, ZSCAN18, GTF2B, CERT1, POGZ, SEMA3B, RANGRF, IER5L, TIMP2, FAM13B, SF3A2

Column: pcbi.1010761.s009.xlsx-Endo_GEMs-V1740
Genes (29): HFE, AP3S2, CDKN2C, XRCC4, FXYD2, UBR3, AKT2, ZNF134, IFFO1, WDTC1, NISCH, TCN2, WNT5A, BICD1, PUM1, HAUS2, DIS3, PLIN2, TIMP1, CSNK1G3, ZNF410, SMARCD3, FCHSD2, CD300A, KLHL28, PRICKLE4, ASNSD1, ZNF222, MXI1

Column: pcbi.1010761.s009.xlsx-Endo_GEMs-V1741
Genes (27): ARRDC2, TCOF1, RAD17, TFPI, SKIC3, C3, ORC2, RASA2, ZNF784, DLG4, ZNF707, TBC1D24, AQP1, ATF5, KMT5B, SGMS1, STAT5B, NFAT5, SULT2B1, CBR4, PIK3CA, ZNF549, FIG4, CMC1, CHD8, RXRB, H1-2

Column: pcbi.1010761.s009.xlsx-Endo_GEMs-V1742
Genes (25): ANKFY1, SHLD2, RHPN1, SH2D3C, FEZ1, CDK12, ABCB7, PPP1R14B, SOX9, SH2B1, PPP1R35, CTBS, TBC1D5, UHRF2, KRTDAP, GBP5, BRCC3, POLD4, SFI1, KHDC4, ACVRL1, KMT2D, TUBB4B, HNRNPLL, ZNF507

Column: pcbi.1010761.s009.xlsx-Endo_GEMs-V1743
Genes (26): LAMC1, SCRN2, CUX1, TXNRD1, PERP, RNF6, STXBP2, DDIT3, SEMA4F, NBPF11, NPRL3, SRD5A3, DHX34, DHX38, DCP2, AMPD2, CUL3, KRI1, TRIM58, VPS8, INO80D, H6PD, VAMP4, TMEM91, GALT, ZNF74

Column: pcbi.1010761.s009.xlsx-Endo_GEMs-V1744
Genes (27): KIF21A, AGAP6, IGF2R, SIN3B, FAM76A, NDRG1, ANGPT2, CRY1, FAM91A1, LRBA, C1QB, POLH, ELL, HELZ, STRN, FKBP15, WDR6, TBC1D2B, ARHGEF9, FAAP100, ASF1A, MAP1B, MITF, ZNF821, DYNLL2, TRMT1, UBE2W

Column: pcbi.1010761.s009.xlsx-Endo_GEMs-V1745
Genes (26): PLCG1, SVIL, PKHD1L1, ZCCHC8, SMNDC1, ZKSCAN2, KDM5C, TBC1D19, P2RX7, JAG2, CC2D1A, NABP1, FKBP11, INPP4B, SAMD4B, FOXJ2, IKBKE, SLC43A1, WDR7, PDS5A, HINFP, PPOX, CST3, PPM1L, CD55, POFUT2

Column: pcbi.1010761.s009.xlsx-Endo_GEMs-V1746
Genes (29): TSC2, IFT38, S100A13, OBI1, CDKN1A, S100P, DYNLT2, SRD5A3, SRRT, CFB, ZBTB11, FAM111A, PSTPIP2, ZNF512, CABIN1, HECTD4, TGFBR1, AKR1B10, TRUB1, TYW5, AFTPH, DTX3L, FRAT1, BEND7, CCDC174, UBE2Q1, CAMK1D, USP4, CTSL

Column: pcbi.1010761.s009.xlsx-Endo_GEMs-V1747
Genes (23): PLEKHN1, AGO2, ITGAX, RBM45, CLN3, PTCD3, PPM1F, RCAN2, CALD1, MICA, SLC6A16, SLC45A3, SFR1, NCBP3, ERO1A, ELF3, KIAA0930, C3AR1, RBM10, SPOP, RNF4, COG5, CPEB4

Column: pcbi.1010761.s009.xlsx-Endo_GEMs-V1748
Genes (28): BTN3A3, JSRP1, AP1S2, NFAT5, DENND11, VEZF1, GRAP, FBXO28, HOPX, TBP, RAB5B, TAB2, MRPL10, PITPNC1, HEXIM1, MIDN, NLRP3, ZSCAN26, PPM1D, ZNF736, SCAMP4, CLEC7A, MLH3, ITGB6, GNL3L, SUPT20H, TMPRSS6, DCP1B

Column: pcbi.1010761.s009.xlsx-Endo_GEMs-V1749
Genes (27): DUSP5, GTF2H2C, CRIM1, NFX1, KANSL3, TSLIG2, TLNRD1, ZBTB25, PRRT3, STXBP2, ANPEP, GRN, DGCR2, ZSCAN12, C19orf33, THAP1, MON2, NAA16, SLC38A7, HOXB2, C6orf47, ELN, NRIP1, UBE4B, LINS1, S100A4, BTN2A1

Column: pcbi.1010761.s009.xlsx-Endo_GEMs-V1750
Genes (26): SPRTN, FBXO21, FSCN1, TGFBR1, HCFC1, OAF, OPA1, SPIN2B, GOLGA8B, ASXL1, BICRAL, BORCS6, CAMK1, BLTP2, NOP9, MOSPD2, GCHFR, TSPYL2, ASPSCR1, CPQ, THBS2, SLC12A6, TP53INP2, SFRP2, ZNF790, TCF20

Column: pcbi.1010761.s009.xlsx-Endo_GEMs-V1751
Genes (26): SH2D3A, PRKCA, NUP160, NICN1, DNAJA4, SOS1, ARHGAP17, FUT8, CES2, RAD1, KAT7, TMEM168, WFDC1, DCAF8, TMED8, NDE1, GBA2, PAXIP1, LGALS3BP, CDK17, ZFAND2A, PCYT1A, AMPD3, STAT6, SEMA4A, MGP

Column: pcbi.1010761.s009.xlsx-Endo_GEMs-V1752
Genes (24): ZNF652, PLEKHN1, PELI1, VEZF1, NBAS, RASA3, ZNF77, EFEMP1, SETDB1, PBX2, TRMT13, ARHGAP17, C11orf21, ZFC3H1, BTG1, TRIM4, AP1G1, RORA, IRAK4, ZNF678, RNF41, PCBP3, CUL2, NKAPD1

Column: pcbi.1010761.s009.xlsx-Endo_GEMs-V1753
Genes (28): ANAPC1, LYVE1, C19orf33, DBT, LDB2, IFI30, STARD4, CCDC88A, NSUN6, ARHGAP17, GRK5, MEST, CXCL13, WDTC1, LRRC28, CHERP, RGPD5, PIK3C2B, PTTG1, KIAA0319L, DIPK2B, POGK, GCA, UGGT1, RAB33B, ZC3H12A, GLE1, PARP10

Column: pcbi.1010761.s009.xlsx-Endo_GEMs-V1754
Genes (23): DRAM1, MBD5, CEBPA, TUBE1, CALCOCO1, OSGIN2, NOL9, ZFR, BCAT1, PPIF, TAF1C, TNFSF8, CAMKK2, IDNK, TAF6L, HERC5, ALG13, CSNK1G3, STMN3, SHLD1, SLPI, BTN2A1, PDE9A

Column: pcbi.1010761.s009.xlsx-Endo_GEMs-V1755
Genes (23): GTF2H2, ERAP1, TAS2R14, R3HDM2, CD34, XPO1, ARID1A, INTS3, FDXACB1, SNX13, EID2B, IST1, RCHY1, NTHL1, CLEC11A, ERCC6L2, COG8, TCF7L2, PDP1, ZC3H6, CENPW, RPUSD2, ATM

Column: pcbi.1010761.s009.xlsx-Endo_GEMs-V1756
Genes (27): MLLT3, ITPKB, GK5, MGA, MINDY2, LZTR1, NUP160, CREBBP, PIGG, ITGAE, PPIL2, MXD1, DYRK1A, GCH1, APOL1, SRGN, PCNA, ZNF546, VRK3, H2AC25, OGFRL1, SLC46A3, HS3ST1, EEF1G, GTPBP1, SLC38A9, TBC1D10B

Column: pcbi.1010761.s009.xlsx-Endo_GEMs-V1757
Genes (27): ANO9, ARL8B, HYCC2, TUBGCP2, PRKAG2, EHMT2, CHMP7, SP1, STK36, CDC42EP3, CIITA, CLDN14, AGFG1, YY2, PBX2, OSTM1, USP11, HOMER1, NT5C3A, MED29, RANBP6, TOGARAM1, C2orf68, PARP10, ZRANB1, GIMAP7, LAMP3

Column: pcbi.1010761.s009.xlsx-Endo_GEMs-V1758
Genes (27): NR2C2, DCAF1, CHD8, SCAI, DCTN4, RNF135, WDR76, PLEKHM1, RHOQ, VCAM1, AQR, SYNC, COG3, IL13RA1, MIB1, TRAFD1, BTG2, SELENOM, C2, TOX2, ACVRL1, LASP1NB, TMEM107, LIF, CTSK, GIGYF1, SLC9A9

Column: pcbi.1010761.s009.xlsx-Endo_GEMs-V1759
Genes (27): CSF2, ABHD2, LAMB2, GRHL1, ASCC3, ZG16B, ZSWIM4, CEMIP2, VPS54, PBX2, OSBPL7, CERT1, VPS8, AP1M1, COL3A1, GDAP2, TAF6L, POMT1, MYC, CXCL10, BOD1L1, LIPT1, RAP2C, WASHC4, CTSK, MINDY1, SMARCA2
